Gene lists read by software from the paper's tables and supplementary files (Rummagene). Names were converted to human gene symbols, whatever the organism studied; row order is not kept.

Genes (29): GPI SRPK2 SMAD4 RBX1 BICC1 SLC12A6 NFATC2 CLDN4 DST WNT5A VIM HIPK1 COL1A1 CNOT10 MAPK3 GSN MAP2K1 SMURF2 ADAP1 TNFSF12 NR4A1 BRMS1 AKT1 CLDN3 SF3A3 SP1 SMOC1 PLAUR BMP5
Column: ijms-21-04891.nxml--Unnamed_0
Caption: and 13 were up-regulated, in cells treated with GCD@DOX in comparison to control cells (**Table 2**)  List of differentially regulated genes in HEp-2 cells treated with GCD@DOX or GCD in comparison with control cellsGeneVIM 1TNFSF12 1NR4A1PLAURGPISMURF2ST14 2SP1ITGB2 2BICC1 1TGFβ2SF3A3MAP2K1CLDN3RBX1JAG1 2GSNAREG 2SMAD4COL1A1CLDN4CTSK 2BMP5SLC12A6SMOC1WNT5AAKT1CNOT10HIPK1ADAP1SRPK2 1SPARC 2NFATC2MAPK3BRMS1DST

Paper: PMC7402311
